Gene lists read by software from the paper's tables and supplementary files (Rummagene). Names were converted to human gene symbols, whatever the organism studied; row order is not kept.

Genes (937): AAK1, AATF, ABCB10, ABCC1, ABHD18, ABI1, ACAD10, ACIN1, ACOT1, ACOT2, ACSM2B, ADCY9, ADD3, ADGRG6, ADNP, ADSL, AFTPH, AGAP1, AGFG1, AHCYL1, AHNAK, AJUBA, AK3, AKAP1, AKAP13, AKR1A1, ALAS1, ALDH4A1, ALMS1, AMPD2, ANAPC1, ANAPC5, ANGEL1, ANKFY1, ANKHD1, ANKLE2, ANKRD17, ANKRD28, ANKRD46, ANKS1A, ANO6, AP2A1, AP3B1, AP3D1, AP4E1, AP4M1, APC, ARFGEF2, ARFIP1, ARFIP2, ARHGAP1, ARHGAP12, ARHGAP18, ARHGAP35, ARHGEF7, ARID1A, ARMC10, ARMCX3, ASCC1, ASCC2, ASCC3, ASF1B, ATAD3A, ATAD5, ATG2B, ATP2B1, ATP2B4, ATPAF1, ATXN1, ATXN10, AZI2, BAG2, BAIAP2, BCAP31, BCAS3, BCOR, BEND3, BET1L, BIRC6, BLTP1, BLTP3A, BLTP3B, BOD1L1, BPTF, BRAF, BRCA1, BRCA2, BRCC3, BRD4, BRIP1, BTAF1, BUB1B, BUD13, BZW1, C1orf226, C1orf52, C2orf72, CACTIN, CADM1, CADM4, CAPN15, CASKIN2, CBR4, CCAR1, CCAR2, CCDC50, CCDC88A, CCDC97, CCT8, CD2AP, CD99, CDC16, CDC37L1, CDC42BPB, CDC42EP4, CDC5L, CDCA2, CDK12, CDK13, CDKN2AIP, CDR2, CELF1, CEMIP2, CEP152, CEP170, CEP192, CEP350, CEP43, CEP85, CEP97, CHAMP1, CHD4, CHD6, CHD7, CHD8, CHMP1A, CHMP4B, CIP2A, CISD1, CKAP4, CLDN1, CLEC16A, CLINT1, CLMN, CLYBL, CMTR1, CNKSR3, CNNM3, CNOT1, CNOT12, CNOT2, CNOT8, COBL, COG1, COG2, COMMD10, COQ3, COX5B, CPLX2, CPSF6, CPT2, CPVL, CRIP2, CRYBG3, CSTF2, CTCF, CTDP1, CTNNA1, CTR9, CTU2, CUL5, CXADR, CYLD, DAB2IP, DAG1, DBT, DCAF13, DCAF7, DCLRE1A, DCP1B, DCTN1, DCTN2, DDRGK1, DDX42, DDX46, DDX50, DENND4C, DEPDC1B, DEPDC7, DGKK, DHRS3, DHRS7B, DHX16, DHX35, DHX38, DHX40, DHX57, DIAPH1, DIAPH2, DICER1, DIDO1, DLG5, DMTN, DMXL1, DNAJC13, DNAJC9, DNM1L, DNTTIP2, DOCK4, DOCK6, DOCK7, DOK4, DSG2, DUT, DVL2, DVL3, EAPP, EBP, ECE1, ECH1, ECHDC1, EDC3, EEA1, EEF2K, EFNB1, EFR3A, EFTUD2, EGFR, EHBP1, EHD1, EHMT1, EIF2A, EIF2AK4, EIF3F, EIF4B, EIF4G2, EIF5, ELOA, ELP1, ELP2, EMD, EPB41, EPB41L1, EPB41L4B, EPB41L5, EPHA2, EPS15, EPS15L1, ERBB2, ERBB3, ERBIN, ERCC2, ERCC6L, ERRFI1, ESYT1, ETFA, ETFB, EXOC7, EXOSC10, EXOSC9, EZR, F11R, FAM114A1, FAM114A2, FAM135A, FAM171A1, FAM193A, FAM50A, FCHSD2, FECH, FERMT1, FGFR4, FHOD1, FILIP1L, FIP1L1, FKBP15, FLNA, FLOT2, FLVCR1, FMNL2, FNBP1L, FOXP4, FRMD3, FTH1, FUBP1, G3BP2, GAPVD1, GATAD2B, GGA3, GIGYF2, GIT2, GJB1, GLG1, GLS, GMEB1, GMEB2, GNE, GOLGA3, GOLGA5, GOLGB1, GOLPH3, GOPC, GORAB, GORASP2, GPATCH1, GPATCH4, GPATCH8, GPKOW, GPRC5C, GREB1, GRIPAP1, GRK2, GRPEL1, GRSF1, GSPT1, GSPT2, GTF2B, GTF2F2, GTPBP10, GTSE1, HAUS2, HAUS6, HCFC1, HEATR5A, HELLS, HEPACAM, HGS, HGSNAT, HHEX, HNF1A, HNF4A, HNRNPH2, HOOK1, HPD, HSF2, HSPE1, HTATSF1, HTT, IARS2, ICAM1, IGBP1, IGF1R, IGF2R, IK, ILK, INCENP, INTS13, IPO7, IQGAP1, IRAK4, IST1, ITCH, ITGA2, ITGA6, ITGB1, ITGB5, IVD, JAG1, JMJD1C, JPT1, KANK1, KANK2, KDM3B, KIAA0319L, KIAA1671, KIF11, KIF13B, KIF16B, KIF20A, KIF20B, KIF21A, KIF23, KIF4A, KIF5B, KMT2A, KMT2C, KNOP1, KPNA1, KPNA3, KPNA4, KRT18, KTN1, L3MBTL2, LAMTOR1, LARP1B, LASP1, LBR, LEMD3, LETM1, LGALS8, LGR4, LIMA1, LMO7, LMTK2, LRBA, LRCH3, LRIG3, LRP5, LRRC42, LRSAM1, LSR, LUC7L2, LUZP1, LYPLA1, LYRM7, LZIC, LZTS2, MADD, MAGI1, MAP1B, MAP3K7, MAP4, MAPKAP1, MAPRE1, MAVS, MBD3, MCAM, MDC1, MED1, MED12, MED15, MED23, MED8, MERTK, MET, MFF, MGA, MGST2, MICU2, MINK1, MIOS, MIS18A, MLH1, MLXIPL, MMAB, MON2, MPDZ, MPHOSPH10, MPZL1, MPZL2, MRE11, MRPL19, MRPL28, MRPL30, MRPL32, MRPL44, MRPL45, MRPS14, MRPS2, MRPS24, MRPS31, MSTO1, MTA2, MTDH, MTFR1, MTMR10, MTNAP1, MTR, MTRF1, MTSS1, MTSS2, MTUS1, MVB12A, MXRA8, MYO18A, MYO19, N4BP1, N4BP2, NAB1, NANS, NAP1L4, NBEAL1, NCK1, NCOA2, NCOA4, NCOR1, NCOR2, NDC1, NDUFA12, NDUFA6, NDUFAF2, NDUFAF4, NDUFAF5, NDUFAF7, NDUFB9, NDUFS2, NDUFS3, NDUFS8, NECAP2, NECTIN2, NEK1, NEK9, NELFA, NEO1, NF2, NFIL3, NFKB1, NIBAN2, NIPSNAP1, NMT1, NNT, NOL11, NONO, NOS1AP, NPC1, NUDT21, NUDT5, NUFIP2, NUP153, NUP214, NUP35, NUP50, NUP88, OCIAD1, OCLN, OCRL, ORC2, ORC3, OSBPL11, OSBPL3, OSBPL8, OTUD4, OXA1L, OXSM, PACSIN2, PAF1, PAK2, PALS1, PAPOLG, PARD3, PARVA, PATJ, PATL1, PAXIP1, PBK, PCGF6, PCM1, PCNP, PDCL3, PDE4DIP, PDE8A, PDK3, PDPR, PDXDC1, PEX14, PFDN5, PFN2, PHACTR4, PHAF1, PHAX, PHB2, PHF21A, PHF3, PHKA2, PHLDB2, PI4KA, PIGU, PIK3C2A, PIK3C3, PIKFYVE, PKN1, PKN2, PLAA, PLCB1, PLD1, PLD6, PLEKHA5, PLEKHA6, PLEKHA7, PLEKHG2, PLIN3, PML, PMS1, PNPLA4, PNPLA8, PNPT1, POGZ, POLA1, POLA2, POLE, POLR3A, POLR3F, PPFIA1, PPFIBP1, PPFIBP2, PPIG, PPP1R10, PPP1R12A, PPP1R9A, PPP4R1, PPP4R3A, PPP4R3B, PPP6C, PPP6R1, PPTC7, PRCC, PRKAA1, PRKAR1A, PRMT9, PROX1, PRPF3, PRPF31, PRPF8, PRR12, PRRC2A, PRRC2C, PRTG, PSD3, PSMC2, PSMD1, PSMD4, PSME3IP1, PTAR1, PTBP3, PTCD3, PTK2, PTK7, PTPMT1, PTPN2, PTPN3, PUF60, QRSL1, QTRT2, RAB23, RAB3GAP1, RAB3GAP2, RAB6A, RABGAP1, RABGAP1L, RAF1, RAI1, RAI14, RALGAPA1, RALGAPB, RANBP2, RASAL2, RBM10, RBM12, RBM17, RBM19, RBM25, RBM26, RBM27, RBMS1, RELL1, REPS1, RHEB, RHOB, RHPN2, RICTOR, RIDA, RING1, RINT1, RIOK1, RNF113A, RNF121, RNF149, RNF2, RNF214, ROBO1, RP2, RPA1, RPLP1, RPRD2, RREB1, RRP1B, RSPRY1, RTN4, RUVBL2, SAFB, SAFB2, SART1, SART3, SBNO1, SCAF8, SCAMP1, SCAMP3, SCARB1, SCFD2, SCO1, SCRIB, SCYL1, SCYL2, SDC2, SDHAF3, SEC22B, SEC23IP, SEC31A, SEMA4C, SEPTIN7, SEPTIN9, SESTD1, SETX, SF3A1, SF3B1, SF3B2, SFSWAP, SH2D4A, SH3BP4, SHANK2, SHB, SHCBP1, SHMT2, SHROOM2, SHTN1, SIN3A, SIRT1, SIRT2, SKI, SKIC3, SLC12A4, SLC13A5, SLC29A1, SLC30A1, SLC30A10, SLC30A6, SLC30A9, SLC35E1, SLC38A1, SLC38A2, SLC38A3, SLC39A10, SLC39A6, SLC43A1, SLC4A7, SLC6A6, SLC6A8, SLC7A5, SLC9A1, SLK, SLTM, SMARCC1, SMG7, SMOC1, SNAP23, SNAP29, SNAP47, SNRPA1, SNW1, SNX17, SNX2, SNX3, SNX6, SON, SORBS1, SORBS2, SORD, SOX9, SP5, SPAG1, SPAG5, SPAG7, SPAG9, SPATA2, SPG11, SPG7, SPRY4, SPRYD4, SPTAN1, SPTBN1, SQSTM1, SREBF2, SRFBP1, SRGAP2, SRP54, SSB, STAP2, STARD9, STBD1, STEAP3, STIM1, STOM, STRBP, STRN, STRN3, STRN4, STX4, STX5, SUCLA2, SUGCT, SUGP1, SUGP2, SULT1C2, SULT2A1, SUPV3L1, SYAP1, SYMPK, SYNE2, SYNJ2, SYNRG, TAB1, TACC1, TACC2, TAF15, TAF4, TAF6, TAF7, TAGLN, TAGLN2, TANGO6, TANK, TAPBP, TASOR, TASOR2, TBC1D23, TBC1D24, TBC1D5, TBC1D8, TBC1D8B, TCERG1, TDP2, TEX2, TEX264, TFDP1, TFIP11, THADA, THRAP3, TIMM44, TJP1, TJP2, TLN1, TLN2, TMEM201, TMEM87A, TMEM87B, TMF1, TMPO, TNK1, TNPO1, TNPO2, TNRC6A, TNS3, TOMM20, TOMM22, TOR1AIP1, TPD52L2, TPM3, TPR, TRAP1, TRAPPC9, TRIM24, TRIM33, TRIP11, TRIP4, TRPM7, TSC1, TSTD2, TUT4, TWF2, TXLNG, U2SURP, UBAP2L, UBE2O, UBR5, UBXN4, UBXN7, UNC45A, UNK, UPF1, USO1, USP28, USP30, USP31, USP34, USP42, USP47, USP7, USP8, UTP14A, VAPA, VASN, VAT1, VCPIP1, VEZF1, VEZT, VPS13A, VPS13C, VPS37A, VPS51, VPS8, WAC, WASL, WBP11, WDCP, WDHD1, WDR20, WDR36, WDR5, WDR7, WDR70, WDR81, WEE1, WIPI1, WNK2, WRN, WRNIP1, WWOX, XAB2, XIAP, XYLB, YAP1, YEATS2, YLPM1, YME1L1, ZBTB10, ZBTB12, ZBTB21, ZBTB33, ZC3H14, ZC3H18, ZC3H4, ZC3H7A, ZCCHC3, ZCCHC8, ZDHHC20, ZDHHC5, ZFHX3, ZFYVE1, ZFYVE16, ZMYM1, ZMYM2, ZMYM3, ZNF106, ZNF148, ZNF268, ZNF281, ZNF318, ZNF384, ZNF451, ZNF516, ZNF598, ZNF609, ZNF629, ZNF830, ZNHIT6, ZRANB2, ZYX
Column: NIHMS1948166-supplement-4.xlsx-A_High-confidence_interactors-All_interactors_minus_background_Parental_control

Genes (1276): AAK1, ABCA1, ABCB10, ABCC1, ABCC5, ABHD18, ABI1, ACAD10, ACADM, ACBD3, ACBD5, ACOT1, ACOT2, ACSL4, ACSL5, ACSM2B, ACSM3, ADAM17, ADCY9, ADD3, ADGRG6, ADNP, AFG1L, AFTPH, AGAP1, AGFG1, AHCYL1, AHNAK, AIP, AJUBA, AK3, AKAP1, AKAP13, AKR1A1, AKT2, ALAS1, ALDH4A1, ALMS1, ALYREF, AMPD2, ANAPC1, ANAPC5, ANGEL1, ANKFY1, ANKHD1, ANKLE2, ANKRD17, ANKRD27, ANKRD28, ANKRD40, ANKRD46, ANKRD52, ANKS1A, ANO10, ANO6, AP1AR, AP1B1, AP1G1, AP2A1, AP2B1, AP3B1, AP3D1, AP4B1, AP4E1, AP4M1, APC, APLP2, ARCN1, ARFGAP1, ARFGAP2, ARFGAP3, ARFGEF1, ARFGEF2, ARFIP1, ARFIP2, ARFRP1, ARHGAP1, ARHGAP12, ARHGAP17, ARHGAP18, ARHGAP21, ARHGAP32, ARHGAP35, ARHGAP39, ARHGEF16, ARHGEF28, ARHGEF7, ARMC10, ARMCX3, ASCC1, ASCC2, ASCC3, ASF1B, ASGR1, ATAD3A, ATAD5, ATG2B, ATP2B1, ATP2B4, ATP7A, ATP7B, ATP8B2, ATPAF1, ATXN1, ATXN10, AXIN1, AZI2, B4GALT7, BAG2, BAIAP2, BAIAP2L1, BCAP31, BCAS3, BCKDHA, BCOR, BCR, BEND3, BET1L, BICD1, BICD2, BIRC6, BLTP1, BLTP3A, BLTP3B, BLZF1, BNIP3, BNIP3L, BOD1L1, BRAF, BRCA1, BRCA2, BRCC3, BRD4, BRIP1, BSDC1, BSG, BTN3A3, BUB1, BUB1B, BUD13, BZW1, C1orf226, C2CD5, C2orf72, CACYBP, CADM1, CADM4, CAMSAP1, CANT1, CAPN15, CAPRIN1, CAPZA1, CASK, CASKIN2, CAT, CBLL1, CBR4, CC2D1A, CCAR1, CCAR2, CCDC138, CCDC50, CCDC6, CCDC85C, CCDC88A, CCDC97, CCNB1, CCNT1, CCNYL1, CCP110, CCT2, CCT5, CCT6A, CCT8, CD2AP, CD46, CD99, CDC25C, CDC37, CDC37L1, CDC42BPB, CDC42EP1, CDC42EP4, CDCA2, CDCA3, CDHR2, CDK12, CDK13, CDK5, CDK5RAP2, CDR2, CDS2, CDV3, CELF1, CELSR2, CEMIP2, CENPH, CEP131, CEP152, CEP170, CEP192, CEP350, CEP43, CEP85, CEP95, CEP97, CERS4, CERT1, CHAMP1, CHD4, CHD6, CHD7, CHD8, CHKA, CHMP4B, CHMP6, CHMP7, CIP2A, CISD1, CISD2, CKAP4, CLASP2, CLCN2, CLDN1, CLEC16A, CLINT1, CLMN, CLYBL, CNKSR3, CNNM2, CNNM3, CNNM4, CNOT1, CNOT12, CNOT2, CNOT8, COBL, COG1, COG2, COG3, COG4, COG7, COMMD10, COPZ1, COX5B, CPD, CPLX2, CPT2, CRAT, CRCP, CRIP2, CRYBG3, CSTF2, CTCF, CTDP1, CTDSP2, CTDSPL, CTNNA1, CTR9, CUL5, CUX1, CXADR, CYB5A, CYLD, CYP2J2, CYP4F2, CYP51A1, DAB2, DAB2IP, DAG1, DAPK1, DBT, DCAF13, DCAF7, DCBLD1, DCLRE1A, DCP1A, DCP1B, DCTN1, DCTN2, DDRGK1, DDX42, DDX46, DENND4C, DENND6A, DEPDC1B, DEPDC7, DFFA, DGKK, DHRS3, DHRS7B, DHX38, DHX57, DIAPH1, DICER1, DIDO1, DIP2B, DISP1, DLG5, DLK1, DLST, DMD, DMTN, DMXL1, DNAJA2, DNAJC13, DNAJC9, DNM1L, DOCK1, DOCK6, DOCK7, DOCK8, DOK4, DOLPP1, DOP1A, DPAGT1, DQX1, DSG2, DVL2, DVL3, EBP, ECE1, ECH1, ECHDC1, EDC3, EEA1, EEF2K, EFNB1, EFR3A, EFTUD2, EGFR, EHBP1, EHD1, EIF2A, EIF2AK4, EIF3F, EIF3G, EIF3J, EIF4B, EIF4E, EIF4G2, EIF5, ELMO2, ELOA, ELOVL2, ELP1, EMD, ENSA, EPB41, EPB41L1, EPB41L2, EPB41L4B, EPB41L5, EPHA2, EPN2, EPS15, EPS15L1, EPS8, ERBB2, ERBB3, ERBIN, ERCC2, ERCC6L, ESYT1, ETFA, ETFB, EXD2, EXOC4, EZR, F11R, FAM114A1, FAM114A2, FAM135A, FAM171A1, FAM171A2, FAM193A, FAM234B, FAM91A1, FAT1, FCHSD2, FECH, FERMT1, FERMT2, FGD4, FGFR4, FHOD1, FILIP1L, FIP1L1, FITM2, FKBP15, FKBP4, FLNA, FLOT2, FLVCR1, FMNL2, FNBP1L, FOXA2, FOXP4, FRMD3, FRYL, FTH1, FTSJ1, FUBP1, FURIN, FZD5, GAB1, GAPVD1, GBF1, GCC1, GCC2, GDPD5, GGA1, GGA2, GGA3, GIPC2, GIT1, GIT2, GJB1, GLE1, GLG1, GLMN, GLOD4, GLS, GLS2, GMEB1, GMEB2, GNA12, GNE, GOLGA3, GOLGA4, GOLGA5, GOLGB1, GOLPH3, GOPC, GORAB, GORASP2, GPATCH1, GPATCH4, GPKOW, GPR107, GPRC5C, GPRIN1, GREB1, GRIPAP1, GRK2, GRPEL1, GSPT1, GTF2F2, GTPBP10, HAUS2, HAUS6, HAUS7, HBS1L, HCFC1, HDHD2, HEATR5A, HELLS, HEPACAM, HERPUD1, HGS, HHEX, HJURP, HMMR, HNF1A, HNF4A, HNRNPH2, HNRNPUL1, HOOK1, HPS5, HSF2, HSPA4, HSPE1, HTATSF1, HTT, IARS2, ICAM1, IDH2, IFIT5, IFNGR1, IFT20, IGBP1, IGF1R, IGF2R, IK, IL1RAP, IL6ST, ILK, INCENP, INPP5B, INSR, IPO7, IQGAP1, IRF2BP1, IRS1, IST1, ITCH, ITGA2, ITGA6, ITGB1, ITGB5, ITM2C, ITSN2, IVD, JAG1, JMJD1C, JPT1, KANK1, KANK2, KGD4, KIAA0319L, KIAA1217, KIAA1671, KIDINS220, KIF13A, KIF13B, KIF16B, KIF20A, KIF20B, KIF21A, KIF23, KIF5B, KLC1, KMT2A, KMT2C, KPNA1, KPNA3, KPNA4, KRT18, KTN1, LAD1, LAMTOR1, LARP1B, LASP1, LBR, LEMD3, LGALS8, LGR4, LIMA1, LIN7A, LLGL1, LLGL2, LMO7, LMTK2, LNPEP, LRBA, LRCH1, LRCH3, LRCH4, LRIG3, LRMDA, LRP1, LRP5, LRP6, LRP8, LRRC42, LRSAM1, LRTM3, LSM14A, LSR, LUC7L2, LYPLA2, LYRM7, LYSMD3, LYSMD4, LZIC, LZTS2, MACO1, MADD, MAGED1, MAGI1, MAP1B, MAP3K11, MAP4, MAPKAP1, MAPRE1, MARCKS, MARCKSL1, MARF1, MARK2, MAVS, MB21D2, MBOAT7, MCAM, MCM8, MED1, MED15, MED23, MED8, MERTK, MET, MFF, MGA, MGST2, MICAL3, MICALL1, MIGA1, MINK1, MIOS, MIS18A, MLH1, MLXIPL, MMAB, MMADHC, MON2, MPDZ, MPHOSPH10, MPP1, MPZL1, MPZL2, MRE11, MRPL19, MRPL30, MRPL32, MRPL44, MRPL45, MRPS18B, MRPS2, MRPS24, MRPS25, MRPS31, MRPS7, MT1X, MTARC1, MTDH, MTFR1, MTMR1, MTMR10, MTMR12, MTMR2, MTMR4, MTMR6, MTNAP1, MTR, MTRF1, MTRR, MTSS1, MTSS2, MTUS1, MTX3, MVB12A, MXRA8, MYDGF, MYO19, MYO1E, MYO9B, N4BP1, N4BP2, NAA50, NAB1, NAGPA, NANS, NAP1L1, NAP1L4, NAV2, NBEA, NBEAL1, NBR1, NCK1, NCOA2, NCOA4, NCOR1, NCOR2, NDC1, NDUFA6, NDUFAF2, NDUFAF4, NDUFAF5, NDUFAF7, NDUFS2, NDUFS3, NDUFS8, NECAP2, NECTIN2, NECTIN3, NEDD9, NEK1, NEK9, NELFA, NEO1, NF2, NFAT5, NFIL3, NFKB1, NHERF1, NIBAN2, NIPSNAP1, NISCH, NKD1, NME4, NMT1, NMT2, NNT, NOS1AP, NPC1, NPC1L1, NSFL1C, NSUN3, NUDC, NUDCD2, NUDCD3, NUDT21, NUDT5, NUFIP2, NUMB, NUP214, NUP35, NUP42, NUP50, NUP88, OCIAD1, OCLN, OCRL, ORC2, ORC3, OSBP, OSBPL10, OSBPL11, OSBPL3, OSBPL8, OSBPL9, OSMR, OTUD4, OXA1L, OXSM, PACSIN2, PACSIN3, PAK2, PAK4, PALS1, PANX1, PARD3, PARD6B, PARP14, PARP4, PARVA, PATJ, PATL1, PAXIP1, PBK, PCGF6, PCM1, PCNP, PDAP1, PDCD5, PDCL3, PDE4DIP, PDE8A, PDPR, PDSS2, PDXDC1, PECAM1, PEX13, PEX14, PGRMC1, PHACTR2, PHACTR4, PHAF1, PHKA2, PHLDB2, PHYH, PI4K2B, PI4KA, PI4KB, PICALM, PIGU, PIK3C2A, PIK3C3, PIKFYVE, PIP5K1B, PKN1, PKN2, PLAA, PLCB1, PLD1, PLD6, PLEKHA5, PLEKHA6, PLEKHA7, PLEKHA8, PLEKHG2, PLEKHO2, PLIN3, PLXNA1, PLXNB1, PLXNB2, PML, PMS1, PNPLA4, PNPLA8, PNPT1, POGZ, POLA1, POLR1F, POLR3A, POLR3F, POMGNT1, POR, PPFIA1, PPFIBP1, PPFIBP2, PPID, PPP1R10, PPP1R12A, PPP1R15B, PPP1R9A, PPP2R2D, PPP4R1, PPP4R3A, PPP4R3B, PPP6R1, PRCC, PRKAA1, PRKAB1, PRKCD, PRKCI, PRKD3, PRLR, PRMT9, PROX1, PRPF3, PRPF31, PRPF8, PRR11, PRRC1, PRRC2A, PRRC2B, PRRC2C, PRTG, PRUNE1, PSAT1, PSD3, PSKH1, PSMC2, PSMC3, PSMD1, PSMD11, PSMD13, PSME3IP1, PSPC1, PTBP3, PTCD3, PTK2, PTK7, PTPMT1, PTPN3, PTPRA, PTPRM, PUF60, PUM2, PYGL, PYM1, QPRT, QRSL1, QTRT2, RAB11FIP2, RAB11FIP4, RAB23, RAB33B, RAB3GAP1, RAB3GAP2, RAB6A, RABEP1, RABGAP1, RABGAP1L, RABL3, RABL6, RAF1, RAI1, RAI14, RALB, RALGAPA1, RALGAPB, RANBP2, RASAL2, RAVER1, RBM10, RBM12, RBM19, RBMS1, RCE1, RELCH, RELL1, REPS1, RER1, RFFL, RGP1, RHBDD2, RHEB, RHOB, RHPN2, RIC1, RICTOR, RINT1, RIOK1, RIPK1, RMDN2, RNF10, RNF113A, RNF121, RNF149, RNF2, RNF214, ROBO1, RP2, RPAP1, RPAP3, RPLP1, RPRD1A, RPRD2, RPS25, RPS6KB1, RREB1, RRP1B, RSPRY1, RTN4, RUFY1, RUVBL2, SAFB, SART1, SART3, SASH1, SBF1, SCAMP1, SCAMP3, SCARB1, SCD, SCFD1, SCFD2, SCRIB, SCYL1, SCYL2, SCYL3, SDC1, SDC2, SDC4, SDHAF3, SEC22B, SEC23IP, SEC24B, SEC31A, SELENOI, SEMA4C, SEMA6A, SEMA6B, SEPTIN7, SEPTIN9, SF3A1, SF3B1, SF3B2, SF3B3, SF3B5, SFT2D3, SFXN4, SGTA, SH2D4A, SH3BP4, SH3D19, SHANK2, SHB, SHMT2, SHROOM2, SHTN1, SIRT1, SKI, SLC11A2, SLC12A2, SLC12A4, SLC12A6, SLC12A7, SLC13A5, SLC16A10, SLC16A3, SLC19A1, SLC19A2, SLC20A2, SLC23A2, SLC29A1, SLC2A2, SLC30A1, SLC30A10, SLC30A5, SLC30A6, SLC30A7, SLC35A2, SLC35B2, SLC35E1, SLC35F5, SLC38A1, SLC38A2, SLC38A3, SLC39A10, SLC39A5, SLC39A6, SLC3A2, SLC43A1, SLC44A1, SLC4A7, SLC5A3, SLC6A11, SLC6A6, SLC6A8, SLC6A9, SLC7A11, SLC7A5, SLC9A1, SLCO4C1, SLK, SMARCC1, SMCR8, SMG7, SMG9, SMOC1, SNAP23, SNAP29, SNAP47, SNF8, SNRPC, SNRPD1, SNW1, SNX17, SNX2, SNX3, SNX5, SNX6, SNX9, SON, SORBS1, SORBS2, SORD, SOWAHC, SOX9, SP5, SPAG1, SPAG5, SPAG9, SPATA2, SPDL1, SPG11, SPG7, SPNS1, SPRED2, SPRY1, SPRY4, SPRYD4, SPTAN1, SPTBN1, SQSTM1, SREBF2, SRGAP2, SRP54, SSB, SSBP1, STAM, STAP2, STARD3, STARD9, STBD1, STEAP1, STEAP3, STIM1, STIM2, STIP1, STOM, STRADB, STRBP, STRN, STRN3, STRN4, STX10, STX4, STX5, STX6, STX7, STXBP2, STXBP4, STXBP6, SUCLA2, SUGCT, SUGP1, SUGP2, SULT1A1, SULT1A2, SULT1C2, SULT2A1, SUPV3L1, SWAP70, SYAP1, SYMPK, SYNE2, SYNE3, SYNJ2, SYNRG, TAB1, TACC1, TACC2, TADA1, TAF4, TAF6, TAF7, TAGLN, TAGLN2, TANC1, TANGO6, TANK, TASOR, TASOR2, TBC1D22A, TBC1D22B, TBC1D23, TBC1D24, TBC1D5, TBC1D8, TBC1D8B, TBCB, TBX3, TCERG1, TCF12, TDP2, TDRKH, TDRP, TES, TEX2, TEX264, TGOLN2, THADA, THEM6, TIMM44, TJAP1, TJP1, TJP2, TLN1, TLN2, TMED8, TMEM131, TMEM181, TMEM201, TMEM87A, TMEM87B, TMEM94, TMEM98, TMF1, TMPO, TMTC3, TNFRSF19, TNK1, TNPO1, TNPO2, TNRC6A, TNS3, TOMM20, TOMM22, TOMM40, TOMM5, TOR1AIP1, TPD52L2, TRAP1, TRAPPC8, TRIM24, TRIM33, TRIP11, TRIP4, TRMT2B, TRMU, TRPM7, TSC1, TSTD2, TTC1, TTC9C, TTK, TUT4, TWF2, TXLNG, UACA, UBAP2L, UBE2O, UBIAD1, UBL4A, UBXN4, UBXN8, UNC45A, UNK, UPF1, UQCC1, USE1, USO1, USP30, USP31, USP32, USP33, USP34, USP47, USP6NL, USP8, UTP14A, VAMP5, VAPA, VASN, VAT1, VCPIP1, VEZT, VPS13A, VPS13B, VPS13C, VPS13D, VPS33B, VPS37A, VPS45, VPS51, VPS54, VPS8, VTI1A, VTI1B, WAC, WARS1, WASHC4, WASL, WDCP, WDR11, WDR20, WDR36, WDR45, WDR5, WDR6, WDR7, WDR70, WDR81, WEE1, WIPI1, WNK2, WWC2, WWOX, XAB2, XIAP, XPR1, XRN1, XYLB, YAP1, YIF1A, YIPF3, YKT6, YLPM1, YTHDF2, YTHDF3, YWHAH, ZBTB12, ZBTB33, ZC3H18, ZC3H4, ZC3H7A, ZCCHC3, ZDHHC13, ZDHHC17, ZDHHC20, ZDHHC3, ZDHHC5, ZDHHC7, ZFHX3, ZFPL1, ZFYVE16, ZMYM2, ZMYM3, ZNF148, ZNF268, ZNF281, ZNF318, ZNF384, ZNF451, ZNF516, ZNF518A, ZNF598, ZNF609, ZNF629, ZNF830, ZNHIT6, ZRANB2, ZYX
Column: NIHMS1948166-supplement-4.xlsx-A_High-confidence_interactors-Unnamed_2

Genes (856): AAK1, AATF, ABCB10, ABHD14B, ABHD18, ABRAXAS1, ACAD10, ACADM, ACIN1, ACOT1, ACOT2, ACSM2B, ACSM3, ADD3, ADNP, ADSL, AFG1L, AFTPH, AGFG1, AGPAT1, AHCYL1, AHNAK, AJUBA, AK3, AKAP1, AKAP11, AKAP13, AKR1A1, AKT2, ALAS1, ALDH4A1, ALMS1, ALYREF, AMPD2, ANAPC1, ANGEL2, ANKFY1, ANKHD1, ANKLE2, ANKRD17, ANKRD28, ANKRD46, ANKRD52, ANKS1A, ANO6, AP2A1, AP2B1, AP3B1, AP3D1, AP4E1, AP4M1, APC, APOH, ARFGEF2, ARHGAP1, ARHGAP12, ARHGAP17, ARHGAP18, ARHGAP21, ARHGAP35, ARHGEF7, ARID1A, ARID4B, ASCC1, ASCC2, ASCC3, ASF1B, ATAD3A, ATE1, ATG2B, ATPAF1, ATPAF2, ATXN1, ATXN10, AXIN1, AZI2, BAIAP2, BCAP31, BCAS3, BCKDHA, BCOR, BCS1L, BEND3, BIRC6, BLTP1, BLTP3A, BLTP3B, BMS1, BOD1L1, BPTF, BRCA1, BRCA2, BRCC3, BRD4, BRIP1, BTAF1, BUB1B, BUD13, BZW1, C1orf52, C2orf72, CACTIN, CAMSAP1, CAPN15, CAPRIN1, CAST, CBR4, CBX2, CBX5, CCAR1, CCAR2, CCDC50, CCDC6, CCDC88A, CCDC97, CCNT1, CCP110, CCT8, CD2AP, CDC123, CDC16, CDC37, CDC37L1, CDC5L, CDCA2, CDK12, CDK13, CDK7, CDKN2AIP, CDR2, CEBPB, CELF1, CEP152, CEP170, CEP192, CEP350, CEP43, CEP85, CEP97, CFI, CHAMP1, CHD4, CHD6, CHD7, CHD8, CHDH, CHMP4B, CIC, CIP2A, CKAP4, CLEC16A, CLINT1, CLPX, CLYBL, CMTR1, CNOT1, CNOT12, CNOT2, CNOT8, COG1, COG2, COG8, COMMD10, COQ3, CORO1C, COX5B, CPLX2, CPSF6, CPT2, CPVL, CRAT, CRIP2, CRYBG3, CSDE1, CSTF2, CTCF, CTDP1, CTNNA1, CTR9, CTTN, CTU2, CUL5, CWC22, CXADR, CYLD, DBT, DCAF13, DCAF7, DCLRE1A, DCP1B, DCTN2, DDRGK1, DDX41, DDX42, DDX46, DDX50, DDX55, DENND4C, DEPDC7, DGCR8, DHRS7B, DHX35, DHX38, DHX57, DIAPH1, DICER1, DIDO1, DMTN, DNAJC13, DNM1L, DNTTIP2, DOCK7, DOCK8, DSG2, DUT, DVL3, EBP, ECH1, ECHDC1, EDC3, EEA1, EEF2K, EHBP1, EHMT1, EIF2A, EIF3G, EIF4B, EIF4G2, EIF5, ELOA, ELOVL5, ELP1, ELP2, EMD, ENSA, EPB41, EPB41L4B, EPN2, EPS15, EPS15L1, ERBB2, ERBIN, ERCC2, ERCC6L, ERRFI1, ETFA, ETFB, EXOSC10, EXOSC9, EYA3, EZR, FAM114A1, FAM114A2, FAM193A, FAM50A, FCHSD2, FECH, FHOD1, FILIP1L, FIP1L1, FITM2, FKBP15, FLNA, FLOT2, FMR1, FNBP1L, FOXP4, FUBP1, FUS, G3BP2, GAPVD1, GATAD2B, GLOD4, GLS, GMEB1, GMEB2, GNE, GOLGA3, GOLGA5, GOLGB1, GOLPH3, GORASP2, GPATCH1, GPATCH4, GPATCH8, GPKOW, GRIPAP1, GRK2, GRPEL1, GRSF1, GSDME, GSPT1, GSPT2, GTF2F2, GTPBP10, GTSE1, HAUS2, HAUS6, HBS1L, HCFC1, HDAC2, HDGFL2, HDHD2, HELLS, HEXIM2, HGS, HHEX, HJURP, HMGXB4, HMMR, HNF4A, HNRNPR, HNRNPUL1, HOOK1, HSF2, HSPE1, HTATSF1, HTT, IARS2, IDH2, IGBP1, IGF2R, IK, ILF3, ILK, INCENP, INTS13, IPO7, IRS1, IST1, ITCH, ITGB1, ITPRID2, IVD, JMJD1C, JPT1, KANK1, KANK2, KANK4, KGD4, KIAA1671, KIF11, KIF13B, KIF16B, KIF20A, KIF20B, KIF21A, KIF23, KIF4A, KIF5B, KMT2C, KNOP1, KPNA1, KPNA3, KPNA4, KRT18, KTN1, L3MBTL2, LAD1, LAMTOR1, LAP3, LARP1B, LARP7, LASP1, LBR, LEMD3, LIMA1, LMO7, LMTK2, LRBA, LRCH3, LRIF1, LRRC42, LRRFIP1, LRSAM1, LUC7L2, LUZP1, LYRM7, LZIC, LZTS2, MADD, MAGI1, MAP1B, MAP4, MAPRE1, MAVS, MBD3, MCAM, MCAT, MDC1, MED1, MED15, MED23, METTL8, MGA, MICAL3, MICU2, MINK1, MIOS, MLH1, MMAB, MNAT1, MPHOSPH10, MRE11, MRPL19, MRPL21, MRPL30, MRPL32, MRPL44, MRPL45, MRPL46, MRPS14, MRPS18B, MRPS2, MRPS22, MRPS24, MRPS31, MRPS35, MRPS5, MRPS9, MRTFB, MTA2, MTDH, MTIF2, MTMR6, MTNAP1, MTR, MTRF1, MTRR, MTSS2, MTUS1, MYO18A, MYO19, N4BP1, N4BP2, NAA15, NAB1, NAP1L4, NBR1, NCK1, NCOR1, NCOR2, NDC1, NDUFA6, NDUFAF2, NDUFAF4, NDUFAF5, NDUFAF7, NDUFB9, NDUFS1, NDUFS2, NDUFS3, NEK1, NEK9, NELFA, NF2, NFAT5, NFIL3, NFKB1, NIPSNAP1, NLK, NMT1, NNT, NOA1, NOC3L, NOL11, NONO, NOS1AP, NSFL1C, NUDT21, NUDT5, NUFIP2, NUP153, NUP214, NUP50, NUP88, NVL, OCLN, OCRL, ORC2, ORC3, OXA1L, OXSM, PAF1, PAK2, PALS1, PARVA, PATJ, PATL1, PAXIP1, PBK, PCGF6, PCM1, PCNP, PDE3B, PDE4DIP, PDK3, PDPR, PDXDC1, PECR, PEX14, PFN2, PHACTR4, PHAF1, PHAX, PHF3, PHKA2, PHYH, PIGU, PIK3C2A, PIK3C3, PIKFYVE, PKN1, PKN2, PLAA, PLD1, PLEKHA5, PLIN3, PMS1, PNPLA8, PNPT1, POGZ, POLA1, POLA2, POLD3, POLR1A, POLR1F, POLR3A, POLR3F, POP4, PPIL3, PPP1R10, PPP1R12A, PPP1R15B, PPP1R9A, PPP4R1, PPP4R2, PPP4R3A, PPP4R3B, PPP6C, PPP6R1, PPTC7, PRCC, PRKAA1, PRMT9, PRORP, PROX1, PRPF3, PRPF31, PRPF8, PRR12, PRRC1, PRRC2A, PRRC2B, PRRC2C, PSMD1, PSMD4, PSME3IP1, PTBP3, PTCD3, PTPMT1, PTPN2, PUF60, PYM1, QRSL1, QTRT2, RAB2A, RAB3GAP1, RAB3GAP2, RABGAP1, RAI1, RAI14, RALGAPA1, RALGAPB, RANBP2, RAP2B, RASSF4, RBFA, RBM10, RBM12, RBM17, RBM19, RBM25, RBM26, RBM27, RBMS1, RECQL, RELCH, REPS1, RHEB, RIDA, RIF1, RING1, RINT1, RIOK1, RIPK1, RNF10, RNF113A, RNF121, RNF149, RNF169, RNF2, RNF214, RPA1, RPLP1, RPRD1A, RPRD2, RRBP1, RREB1, RRP1B, RSPRY1, RTF1, RTKN, RTN3, RUFY1, SAFB, SAFB2, SAP18, SART1, SART3, SBNO1, SCAF11, SCAF8, SCFD2, SCPEP1, SCRIB, SCYL1, SDHAF3, SEC22B, SEC31A, SETD2, SETX, SF3A1, SF3B1, SF3B2, SFSWAP, SH3BP4, SH3D19, SHANK2, SHB, SHCBP1, SHMT2, SHROOM2, SHTN1, SIN3A, SIPA1L1, SKI, SLAIN2, SLC12A4, SLC13A5, SLC30A9, SLC35E1, SLC38A1, SLK, SLTM, SMARCC1, SMG9, SMOC1, SNAP23, SNRPA1, SNRPC, SNRPD1, SNW1, SNX2, SNX3, SNX5, SNX6, SON, SORBS1, SORBS2, SORD, SOX9, SP5, SPAG5, SPAG7, SPAG9, SPATA2, SPG11, SPG7, SPRY4, SPRYD4, SPTBN1, SQSTM1, SRFBP1, SRP54, SRRM2, SSB, SSBP1, STAM, STBD1, STEEP1, STIM1, STRBP, STRN, STRN3, STRN4, STX5, SUCLA2, SUGCT, SUGP1, SUGP2, SULT1A2, SULT1C2, SULT2A1, SUPV3L1, SYAP1, SYMPK, SYNE2, SYNJ2, SYNRG, TAB1, TACC1, TACC2, TADA1, TAF15, TAF4, TAF6, TAF7, TAGLN, TAGLN2, TANGO6, TANK, TASOR, TASOR2, TBC1D22A, TBC1D23, TBC1D24, TBC1D5, TBC1D8, TBC1D8B, TCERG1, TDP2, TEFM, TEX10, TEX2, TEX264, TFDP1, TFIP11, THADA, THRAP3, TIMM44, TJP1, TJP2, TLK2, TLN1, TLN2, TMEM201, TMF1, TMPO, TNK1, TNPO1, TNPO2, TNRC6A, TNS3, TOMM20, TOP3A, TOR1AIP1, TP53BP1, TPD52L2, TPM3, TPR, TRAP1, TRAPPC9, TRIM24, TRIM33, TRIP11, TRIP4, TRMT1, TRMT2B, TSC1, TSFM, TSTD2, TTC28, TTC9C, TUT4, TWF2, TXNL1, U2SURP, UBAP2L, UBE2O, UBR5, UBXN4, UBXN7, UIMC1, UNC45A, UNK, UPF1, USO1, USP15, USP28, USP34, USP40, USP42, USP47, USP7, UTP14A, VAPA, VARS2, VEZF1, VEZT, VPS37A, VPS8, VRK3, VWA8, WAC, WBP11, WDCP, WDHD1, WDR36, WDR5, WDR70, WDR81, WIPI1, WNK2, WRN, WRNIP1, WWOX, XAB2, XIAP, XYLB, YAP1, YEATS2, YJU2, YLPM1, YTHDF3, ZBTB10, ZBTB33, ZC3H11A, ZC3H14, ZC3H18, ZC3H4, ZC3H7A, ZCCHC3, ZCCHC8, ZFYVE16, ZGPAT, ZMYM1, ZMYM2, ZMYM3, ZNF106, ZNF148, ZNF268, ZNF281, ZNF318, ZNF384, ZNF451, ZNF516, ZNF518A, ZNF592, ZNF598, ZNF629, ZNF638, ZNF770, ZNF830, ZNHIT6, ZYX
Column: NIHMS1948166-supplement-4.xlsx-A_High-confidence_interactors-Unnamed_3

Genes (36): CHMP1A, DHX16, DHX40, DIAPH2, DOCK4, EAPP, EXOC7, GIGYF2, GTF2B, HGSNAT, HPD, IRAK4, KDM3B, LETM1, LYPLA1, MAP3K7, MED12, MRPL28, MSTO1, NDUFA12, PAPOLG, PFDN5, PHB2, PHF21A, POLE, PPIG, PRKAR1A, PTAR1, SCO1, SESTD1, SIRT2, SKIC3, TAPBP, YME1L1, ZBTB21, ZFYVE1
Column: NIHMS1948166-supplement-4.xlsx-A_High-confidence_interactors-High-confidence_interactors

Genes (412): ABCA1, ABCC5, ACBD3, ACBD5, ACSL4, ACSL5, ADAM17, AIP, ANKRD27, ANKRD40, ANO10, AP1AR, AP1B1, AP1G1, AP4B1, APLP2, ARCN1, ARFGAP1, ARFGAP2, ARFGAP3, ARFGEF1, ARFRP1, ARHGAP32, ARHGAP39, ARHGEF16, ARHGEF28, ASGR1, ATP7A, ATP7B, ATP8B2, B4GALT7, BAIAP2L1, BCR, BICD1, BICD2, BLZF1, BNIP3, BNIP3L, BSDC1, BSG, BTN3A3, BUB1, C2CD5, CACYBP, CANT1, CAPZA1, CASK, CAT, CBLL1, CC2D1A, CCDC138, CCDC85C, CCNB1, CCNYL1, CCT2, CCT5, CCT6A, CD46, CDC25C, CDC42EP1, CDCA3, CDHR2, CDK5, CDK5RAP2, CDS2, CDV3, CELSR2, CENPH, CEP131, CEP95, CERS4, CERT1, CHKA, CHMP6, CHMP7, CISD2, CLASP2, CLCN2, CNNM2, CNNM4, COG3, COG4, COG7, COPZ1, CPD, CRCP, CTDSP2, CTDSPL, CUX1, CYB5A, CYP2J2, CYP4F2, CYP51A1, DAB2, DAPK1, DCBLD1, DCP1A, DENND6A, DFFA, DIP2B, DISP1, DLK1, DLST, DMD, DNAJA2, DOCK1, DOLPP1, DOP1A, DPAGT1, DQX1, EIF3J, EIF4E, ELMO2, ELOVL2, EPB41L2, EPS8, EXD2, EXOC4, FAM171A2, FAM234B, FAM91A1, FAT1, FERMT2, FGD4, FKBP4, FOXA2, FRYL, FTSJ1, FURIN, FZD5, GAB1, GBF1, GCC1, GCC2, GDPD5, GGA1, GGA2, GIPC2, GIT1, GLE1, GLMN, GLS2, GNA12, GOLGA4, GPR107, GPRIN1, HAUS7, HERPUD1, HPS5, HSPA4, IFIT5, IFNGR1, IFT20, IL1RAP, IL6ST, INPP5B, INSR, IRF2BP1, ITM2C, ITSN2, KIAA1217, KIDINS220, KIF13A, KLC1, LIN7A, LLGL1, LLGL2, LNPEP, LRCH1, LRCH4, LRMDA, LRP1, LRP6, LRP8, LRTM3, LSM14A, LYPLA2, LYSMD3, LYSMD4, MACO1, MAGED1, MAP3K11, MARCKS, MARCKSL1, MARF1, MARK2, MB21D2, MBOAT7, MCM8, MICALL1, MIGA1, MMADHC, MPP1, MRPS25, MRPS7, MT1X, MTARC1, MTMR1, MTMR12, MTMR2, MTMR4, MTX3, MYDGF, MYO1E, MYO9B, NAA50, NAGPA, NAP1L1, NAV2, NBEA, NECTIN3, NEDD9, NHERF1, NISCH, NKD1, NME4, NMT2, NPC1L1, NSUN3, NUDC, NUDCD2, NUDCD3, NUMB, NUP42, OSBP, OSBPL10, OSBPL9, OSMR, PACSIN3, PAK4, PANX1, PARD6B, PARP14, PARP4, PDAP1, PDCD5, PDSS2, PECAM1, PEX13, PGRMC1, PHACTR2, PI4K2B, PI4KB, PICALM, PIP5K1B, PLEKHA8, PLEKHO2, PLXNA1, PLXNB1, PLXNB2, POMGNT1, POR, PPID, PPP2R2D, PRKAB1, PRKCD, PRKCI, PRKD3, PRLR, PRR11, PRUNE1, PSAT1, PSKH1, PSMC3, PSMD11, PSMD13, PSPC1, PTPRA, PTPRM, PUM2, PYGL, QPRT, RAB11FIP2, RAB11FIP4, RAB33B, RABEP1, RABL3, RABL6, RALB, RAVER1, RCE1, RER1, RFFL, RGP1, RHBDD2, RIC1, RMDN2, RPAP1, RPAP3, RPS25, RPS6KB1, SASH1, SBF1, SCD, SCFD1, SCYL3, SDC1, SDC4, SEC24B, SELENOI, SEMA6A, SEMA6B, SF3B3, SF3B5, SFT2D3, SFXN4, SGTA, SLC11A2, SLC12A2, SLC12A6, SLC12A7, SLC16A10, SLC16A3, SLC19A1, SLC19A2, SLC20A2, SLC23A2, SLC2A2, SLC30A5, SLC30A7, SLC35A2, SLC35B2, SLC35F5, SLC39A5, SLC3A2, SLC44A1, SLC5A3, SLC6A11, SLC6A9, SLC7A11, SLCO4C1, SMCR8, SNF8, SNX9, SOWAHC, SPDL1, SPNS1, SPRED2, SPRY1, STARD3, STEAP1, STIM2, STIP1, STRADB, STX10, STX6, STX7, STXBP2, STXBP4, STXBP6, SULT1A1, SWAP70, SYNE3, TANC1, TBC1D22B, TBCB, TBX3, TCF12, TDRKH, TDRP, TES, TGOLN2, THEM6, TJAP1, TMED8, TMEM131, TMEM181, TMEM94, TMEM98, TMTC3, TNFRSF19, TOMM40, TOMM5, TRAPPC8, TRMU, TTC1, TTK, UACA, UBIAD1, UBL4A, UBXN8, UQCC1, USE1, USP32, USP33, USP6NL, VAMP5, VPS13B, VPS13D, VPS33B, VPS45, VPS54, VTI1A, VTI1B, WARS1, WASHC4, WDR11, WDR45, WDR6, WWC2, XPR1, XRN1, YIF1A, YIPF3, YKT6, YTHDF2, YWHAH, ZDHHC13, ZDHHC17, ZDHHC3, ZDHHC7, ZFPL1
Column: NIHMS1948166-supplement-4.xlsx-A_High-confidence_interactors-Unnamed_6

Genes (220): ABCC1, ABI1, ADCY9, ADGRG6, AGAP1, ANAPC5, ANGEL1, ARFIP1, ARFIP2, ARMC10, ARMCX3, ATAD5, ATP2B1, ATP2B4, BAG2, BET1L, BRAF, C1orf226, CADM1, CADM4, CASKIN2, CD99, CDC42BPB, CDC42EP4, CEMIP2, CISD1, CLDN1, CLMN, CNKSR3, CNNM3, COBL, DAB2IP, DAG1, DCTN1, DEPDC1B, DGKK, DHRS3, DLG5, DMXL1, DNAJC9, DOCK6, DOK4, DVL2, ECE1, EFNB1, EFR3A, EFTUD2, EGFR, EHD1, EIF2AK4, EIF3F, EPB41L1, EPB41L5, EPHA2, ERBB3, ESYT1, F11R, FAM135A, FAM171A1, FERMT1, FGFR4, FLVCR1, FMNL2, FRMD3, FTH1, GGA3, GIT2, GJB1, GLG1, GOPC, GORAB, GPRC5C, GREB1, HEATR5A, HEPACAM, HNF1A, HNRNPH2, ICAM1, IGF1R, IQGAP1, ITGA2, ITGA6, ITGB5, JAG1, KIAA0319L, KMT2A, LGALS8, LGR4, LRIG3, LRP5, LSR, MAPKAP1, MED8, MERTK, MET, MFF, MGST2, MIS18A, MLXIPL, MON2, MPDZ, MPZL1, MPZL2, MTFR1, MTMR10, MTSS1, MVB12A, MXRA8, NANS, NBEAL1, NCOA2, NCOA4, NDUFS8, NECAP2, NECTIN2, NEO1, NIBAN2, NPC1, NUP35, OCIAD1, OSBPL11, OSBPL3, OSBPL8, OTUD4, PACSIN2, PARD3, PDCL3, PDE8A, PHLDB2, PI4KA, PLCB1, PLD6, PLEKHA6, PLEKHA7, PLEKHG2, PML, PNPLA4, PPFIA1, PPFIBP1, PPFIBP2, PRTG, PSD3, PSMC2, PTK2, PTK7, PTPN3, RAB23, RAB6A, RABGAP1L, RAF1, RASAL2, RELL1, RHOB, RHPN2, RICTOR, ROBO1, RP2, RTN4, RUVBL2, SCAMP1, SCAMP3, SCARB1, SCYL2, SDC2, SEC23IP, SEMA4C, SEPTIN9, SH2D4A, SIRT1, SLC29A1, SLC30A1, SLC30A10, SLC30A6, SLC38A2, SLC38A3, SLC39A10, SLC39A6, SLC43A1, SLC4A7, SLC6A6, SLC6A8, SLC7A5, SLC9A1, SMG7, SNAP29, SNAP47, SNX17, SPAG1, SPTAN1, SREBF2, SRGAP2, STAP2, STARD9, STEAP3, STOM, STX4, TMEM87A, TMEM87B, TOMM22, TRPM7, TXLNG, USP30, USP31, USP8, VASN, VAT1, VCPIP1, VPS13A, VPS13C, VPS51, WASL, WDR20, WDR7, WEE1, ZBTB12, ZDHHC20, ZDHHC5, ZFHX3, ZNF609, ZRANB2
Column: NIHMS1948166-supplement-4.xlsx-A_High-confidence_interactors-Unnamed_7

Paper: PMC10872372
